Source: Rummagene, which extracts columns of genes from supplementary tables. Genes are given as human symbols even where the study used another organism, and not in the table's order.

Genes (5): TBP TNF RPL22 IL1B IL6
Column: fnmol-18-1583908.nxml-TABLE_1-Gene_symbol

Paper: PMC12122492
